Paper: PMC8980524
Gene lists read by software from the paper's tables and supplementary files (Rummagene). Names were converted to human gene symbols, whatever the organism studied; row order is not kept.

Column: DataSheet_1.docx-3-Gene
Caption: filtration rate (<50 mL/min). Various associations were found among clinical and hematological parameters ( **Supplementary Table 1**)  Click here for additional data file
Genes (19): ASXL1, CBL, DNMT3A, ETV6, FLT3, IDH1, IDH2, JAK2, MPL, PHF6, RUNX1, SF3B1, SH2B3, SRSF2, STAG2, TET2, TP53, U2AF1, ZRSR2
